Source: Rummagene, which extracts columns of genes from supplementary tables. Genes are given as human symbols even where the study used another organism, and not in the table's order.

Genes (6): A2ML1 CD14 CST3 FGA SERPINF1 VASN
Column: v1.xml-Table_II-Unnamed_0

Genes (6): A2ML1 CD14 CST4 FGA SERPINF1 VASN
Column: v1.xml-Table_III-Unnamed_0; v1.xml-Table_IV-Unnamed_0

Paper: PMC4161235
